Paper: PMC13733320
Source: Rummagene, which extracts columns of genes from supplementary tables. Genes are given as human symbols even where the study used another organism, and not in the table's order.

Column: mmc2.xlsx-TableS4_Variants-Unnamed_5
Genes (83): CIITA, SPEN, DUSP22, ERBB2, ALK, MDC1, PIK3CG, PBRM1, NSD3, SETBP1, ROS1, ARID1B, CD58, JARID2, KLHL14, DICER1, FANCA, FGFR1, MGA, TSC2, PTPN1, ESR2, WT1, KDR, RET, GNA13, APC, BRCA2, GNAS, POLD1, PREX2, ERBB3, NTRK1, MSH6, ATM, NCOA3, PTEN, AMER1, BRD4, INHBA, MAML2, NOTCH3, IRS1, FANCD2, BCOR, EPHA3, TYK2, EPHB1, GRIN2A, JAK3, KMT2D, KDM5A, NOTCH1, SH2B3, RPN1, RPS6KB2, AXL, ERCC4, SLX4, ARID1A, KMT2C, PARP1, PRDM1, SETD1B, ESR1, SOCS1, DNMT3A, MSH3, NOTCH2, TGFBR2, DOT1L, NUMA1, TET2, ABL1, MUTYH, MTOR, IL10, DAXX, PTPRD, NOTCH4, NCOR2, ATRX, FGFR3

Column: mmc2.xlsx-TableS5_DEResults-Supplemental_Table_S5_List_of_differentially-expressed_genes_between_low-risk_and_high-risk_patient_groups
Genes (428): TRIM45, CENPE, CD1A, FOCAD, HSPD1, C1QTNF1, DKC1, HCAR3, PTPN11, SCUBE2, DIAPH3, PSME3, ZNF141, CEP295, PBXIP1, GSR, AOPEP, ATP1A2, MED10, ZER1, SASH1, PTPRC, STRADB, CEP152, ZFPL1, HSPA6, STRIP2, OR4F3, ZBTB44, LARGE2, LARP1, THUMPD3, NBN, CYRIA, PRKAR1B, AMDHD2, EIF1AX, XPO1, UHMK1, DNMBP, B2M, BTN3A1, EFS, UBXN8, PLEKHB2, BAG4, PLA2G7, KDM8, TOM1, DTX1, HUWE1, ACLY, STIM1, STIL, RREB1, STK39, TBC1D31, MICU2, FMNL2, RASA4, ODC1, MYO16, EIF3I, TBC1D17, TLK2, TIRAP, BRD3, BAIAP3, MYH3, ENGASE, METTL15, NANOG, FAM32A, ZGPAT, YJU2B, MMP15, SLIRP, NR4A3, PLA2G4D, PHC1, CPXM2, CES4A, SLC35D1, EPHA3, IRF9, SPTLC3, BMPR1A, MAP1S, NUP160, DET1, P2RY1, TSPAN11, SGSH, BAZ1B, ICAM1, KLHL6, GOLIM4, ARG1, LPGAT1, DDT, EFTUD2, STOML1, DPM2, IL18RAP, CHD6, UNKL, H4C4, PLD2, TGS1, DNAH3, NUP188, URB1, TRIP13, POLE2, TFRC, WDR43, DNAJC7, EXOSC2, NCAPD3, AIFM1, CDCA5, PPIE, TXNRD1, HSF4, PIK3R5, VDAC1, NCOA3, CPZ, NPIPB13, TADA2A, IL2RB, LAMP3, RALGAPA1, WDR12, CRADD, SLC25A25, SLC25A33, TMEM219, PTDSS1, TDG, CKAP2, ZNF366, CDK12, LRRCC1, PLPP2, AP3S1, CLDN24, GLUD2, PSMA7, SDR39U1, ATP12A, KCTD1, VCX, IGSF9, DTNA, CD1C, USP39, NOC3L, RPL26L1, IARS1, GREB1, PPP1R15A, TCEAL4, FARSB, MTHFD1L, NUP98, CLPTM1L, DCANP1, ITGAD, MYOM3, LILRA6, CDC7, OR8D2, C1RL, MYLK, DAGLA, PTPRE, RYR3, CYYR1, NSUN2, BIRC2, COL24A1, IL22RA1, KLF11, MFNG, BRIX1, KLHL29, NUP107, PRKDC, HYI, H3C12, CKS1B, PYROXD1, DGKG, DPEP2, FGD2, SNX21, FAM199X, DBP, EFHC1, DDX10, SULT1A1, AKAP6, EOMES, UBR5, PAOX, MUC5AC, CYP4F12, VDAC2, PDCD7, AKT1, LOXL3, AP2A2, ACAN, FOSL2, KIF2C, LRP1B, NRP1, PILRA, KLK8, MUC6, FAM3C, TMTC1, DTX2, SLC1A5, NUP54, KPNB1, DUOX2, GGT5, SNX29, OR2A4, ATP6V1C1, CALR, MFSD2A, GLTP, ABLIM3, KCNK6, MATN2, TTLL1, RBM28, CPVL, LARS2, ANKRD11, EGLN3, MRC1, OR2W3, ANLN, SDCBP2, TIMM50, MTAP, WDR3, CNTNAP3, PDE4D, ERO1A, EPHB1, ALOX15, KRT78, PRF1, USH2A, MKI67, SPEG, MYO18B, VCX3B, TBCA, SUPT16H, CCL13, NCF2, GAS1, RASGRP3, RGS5, SHROOM2, CCSER1, EFCAB5, TSR1, COL6A6, C21orf140, IL2RA, PPP2R3A, EPN2, CD209, NPM1, ANKFN1, ZNF558, GTF3A, USP17L4, MYBL1, C9orf78, RGS12, P2RX1, STARD10, EBNA1BP2, PACSIN3, KCNQ1, ZNF219, CLN5, SLC20A1, SLC2A11, GFRA2, CIAO2A, SLC35A1, MUC5B, CEBPZ, CCL8, CSNK2A1, COL14A1, ADAMTSL4, PTGS1, SVIL, BIRC3, SNX8, MRNIP, MCTP2, HOMER2, DNAH9, MX2, GART, IGFBP2, ARHGAP44, ANKRD23, PSRC1, LYAR, KIF23, TRPV1, WDHD1, PRG4, EIF4A1, AXIN2, MYO7B, QPCT, CORO1B, BRCA1, RENBP, TNFAIP6, CKAP5, AMOTL1, OR52D1, PITPNM3, PAPOLB, AGAP9, MOB3B, SMPD1, H2AC17, TMEM79, OR4N4, CFP, SEMA6C, ITGA11, USP54, FCGR2A, UBE3C, MAP2, MAP2K6, ZNF841, JAML, PHB2, GOLGA8B, TAB1, UST, ITGA9, EBLN1, E2F6, SSBP1, DCXR, CST3, NRAS, SRGAP2, RBMS2, CUL1, RNASE1, THSD7A, ERCC8, ZFAND2A, IGF2BP3, HS1BP3, AMY2B, MEIS1, NUP205, NOP56, ACACA, ZSWIM5, SLC66A1, GZMB, SCNN1B, MTHFD2, DSN1, GATM, TAS2R60, CBX7, DYNC1I2, SLC9B2, GCSH, ASAP1, OR56B1, B4GALNT3, GTF3C6, GPAT3, SIRT2, ING4, CLPP, TATDN2, IFNLR1, KIF13A, CCL18, CPA3, SPINT2, KLK11, RASGRP4, POLR2B, TMEM134, SORCS1, NAA15, THEM5, IGFLR1, TECR, SORBS2, CD200R1, LRP2, AGAP4, DPPA3, DHFR, MRPL12, IRF3, RABEP2, FOS, CDC26, OR11H1, ELOVL7, NR4A2

Column: mmc2.xlsx-TableS5_DEResults-Unnamed_7
Genes (430): CYP4F12, LARS2, NAA15, ACAN, COL24A1, EXOSC2, CLN5, STK39, ZNF219, USP17L4, SHROOM2, ENGASE, MFSD2A, FOCAD, RYR3, NBN, EBNA1BP2, ITGA11, MEIS1, LRRCC1, CST3, CYYR1, CCL8, CEBPZ, CPVL, STIL, BMPR1A, TMEM219, PPP2R3A, UBXN8, UBR5, EPHA3, PAOX, MAP2K6, TMEM79, ZGPAT, DSN1, SULT1A1, PYROXD1, ARG1, BRCA1, DKC1, VCX, BRD3, ATP6V1C1, OR11H1, NUP188, SNX21, TAS2R60, CHD6, CCL18, PTDSS1, C21orf140, MRPL12, BRIX1, NR4A2, KIF2C, EFTUD2, ERO1A, OR2W3, MICU2, NUP98, POLR2B, PPP1R15A, EPHB1, USH2A, CKAP2, TTLL1, TADA2A, STOML1, SPEG, ANKRD23, ZNF366, OR56B1, MYO18B, NUP54, GSR, ATP12A, PTGS1, GFRA2, AOPEP, IL2RB, PILRA, H2AC17, CORO1B, UBE3C, NUP107, THSD7A, SIRT2, EGLN3, NOP56, MAP1S, DUOX2, KLK11, LOXL3, PLEKHB2, YJU2B, KRT78, CEP295, CRADD, PIK3R5, DTNA, NR4A3, ANKRD11, COL6A6, LYAR, KLHL29, KIF13A, MKI67, SDCBP2, GZMB, TDG, CD1A, SASH1, TATDN2, SNX8, MYO7B, MCTP2, MYBL1, THUMPD3, BIRC3, AMOTL1, PSMA7, ERCC8, TBC1D17, DET1, DNAH3, PLPP2, GTF3A, ZNF141, PHB2, C1RL, SPINT2, DTX2, ODC1, LARP1, PBXIP1, DNAJC7, KPNB1, CDC7, QPCT, ANKFN1, C1QTNF1, LARGE2, ZNF841, PTPN11, HCAR3, MX2, B2M, SMPD1, GOLGA8B, PTPRE, SLC35D1, IGFBP2, KLK8, E2F6, KLF11, TECR, CDCA5, KDM8, WDR12, CLPTM1L, PPIE, LAMP3, FGD2, MYH3, CALR, GLUD2, PLA2G4D, TCEAL4, ADAMTSL4, H4C4, USP54, ZFPL1, GAS1, IFNLR1, PRKDC, DDT, JAML, ZSWIM5, PTPRC, SGSH, TSPAN11, VDAC1, SCNN1B, CNTNAP3, OR8D2, TGS1, GATM, TIRAP, NRP1, PSRC1, SORCS1, URB1, PRKAR1B, MATN2, GTF3C6, AP3S1, COL14A1, SPTLC3, PLA2G7, SLC2A11, ATP1A2, MRC1, NPM1, ING4, ZBTB44, PDCD7, SLC25A33, SSBP1, SDR39U1, GLTP, RGS5, FAM199X, EFCAB5, TXNRD1, DGKG, TRIM45, HSPD1, DNAH9, MUC6, RBMS2, ICAM1, ACACA, GGT5, MUC5B, BAZ1B, RASA4, AXIN2, IRF3, GPAT3, KLHL6, RASGRP4, LPGAT1, ITGAD, CDC26, DBP, P2RY1, RREB1, ZNF558, SLC35A1, CCL13, CD1C, ABLIM3, DPEP2, LRP2, CPA3, NSUN2, TIMM50, WDR3, DNMBP, PAPOLB, PLD2, CYRIA, POC1B, PITPNM3, RASGRP3, BAIAP3, OR2A4, FOSL2, CD209, VDAC2, DIAPH3, UST, RENBP, ARHGAP44, HSPA6, SLIRP, TBCA, EOMES, KCTD1, RALGAPA1, AGAP4, NUP205, LRP1B, FMNL2, SVIL, SORBS2, CKS1B, SRGAP2, PHC1, CLDN24, UNKL, IRF9, EIF1AX, CCSER1, ZER1, IL2RA, USP39, IGFLR1, UHMK1, ANLN, H3C12, BIRC2, EPN2, MAP2, DAGLA, FCGR2A, NCAPD3, RNASE1, PACSIN3, AKT1, NANOG, EBLN1, KIF23, NCF2, AKAP6, PRF1, MOB3B, RBM28, DDX10, P2RX1, CENPE, DPPA3, TFRC, DHFR, FARSB, BTN3A1, HS1BP3, STIM1, CLPP, SLC66A1, OR52D1, CBX7, MMP15, RABEP2, C9orf78, MTHFD1L, VCX3B, IL22RA1, STRIP2, DPM2, PDE4D, TSR1, IL18RAP, MTAP, CFP, ZFAND2A, HUWE1, CPXM2, SLC9B2, WDR43, ELOVL7, MTHFD2, MFNG, RPL26L1, CUL1, PRG4, SCUBE2, CD200R1, WDHD1, MYLK, MYOM3, POLE2, ACLY, NCOA3, AIFM1, DCXR, AGAP9, TBC1D31, NOC3L, SLC1A5, EIF4A1, LILRA6, METTL15, SEMA6C, FOS, SNX29, IGF2BP3, GOLIM4, IARS1, NRAS, SLC20A1, DTX1, TMTC1, TMEM134, AMDHD2, SLC25A25, ASAP1, MRNIP, DYNC1I2, STARD10, TRIP13, ALOX15, MED10, TNFAIP6, FAM32A, OR4F3, KCNQ1, MYO16, GCSH, HOMER2, CTAGE8, THEM5, CDK12, GREB1, EFS, CPZ, CES4A, CKAP5, EFHC1, IGSF9, FAM3C, AP2A2, TRPV1, EIF3I, PSME3, AMY2B, STRADB, CEP152, GART, CIAO2A, HYI, TLK2, XPO1, NUP160, RGS12, TAB1, HSF4, MUC5AC, BAG4, CSNK2A1, NPIPB13, DCANP1, ITGA9, SUPT16H, TOM1, KCNK6, B4GALNT3, OR4N4
